Paper: PMC12485125
Gene lists read by software from the paper's tables and supplementary files (Rummagene). Names were converted to human gene symbols, whatever the organism studied; row order is not kept.

Column: 41467_2025_63747_MOESM1_ESM.pdf-1-Gene_Symbol
Genes (18): ALOX15, ANKDD1A, ANO10, ATR, CCDC178, ERAP1, FNDC1, FTCD, PKD1L2, PPEF2, PRRC2B, SGCA, SHPK, STOML3, TMEM269, TRIM66, UBA7, ZNF774

Column: 41467_2025_63747_MOESM1_ESM.pdf-3-HAND2-
Genes (8): FAM216B, GGT1, IGLL1, LSS, PLXNA4, ST7, UBE2G1, ZNF696

Column: 41467_2025_63747_MOESM4_ESM.xlsx-Supplementary_Data_2-Unnamed_4
Genes (2464): A2ML1, AACS, AADACL2, AADACL4, AANAT, AASDHPPT, AASS, ABCA13, ABCA6, ABCA7, ABCA8, ABCA9, ABCB8, ABCC10, ABCC2, ABCC4, ABCC5, ABCC6, ABCD2, ABCG4, ABHD1, ABHD15, ABI3BP, ABLIM2, ABRA, ABRAXAS1, ACACA, ACAD11, ACAP1, ACOT12, ACOT13, ACOT8, ACOX1, ACOX3, ACRBP, ACSM1, ACSM4, ACTBL2, ACTN3, ACTR5, ACVR2A, ACY1, ADA2, ADAM15, ADAM28, ADAM8, ADAMTS16, ADAMTS19, ADAMTS20, ADAMTS6, ADAMTS7, ADAP2, ADARB1, ADCK1, ADCK2, ADCY10, ADGRD2, ADGRE1, ADGRF1, ADGRF3, ADGRF4, ADGRG4, ADGRL3, ADGRL4, ADH1A, ADH4, ADHFE1, ADIRF, ADRB2, ADTRP, AEBP1, AFF3, AFG1L, AGAP3, AGBL3, AGFG1, AGMO, AGO1, AGRN, AGTPBP1, AGXT2, AHCTF1, AHCY, AHNAK, AIF1L, AIRE, AKAIN1, AKAP13, AKAP9, AKNA, AKR1A1, AKR1C2, AKR1C8, ALCAM, ALDH16A1, ALDH18A1, ALDH1B1, ALDH1L2, ALDH3B1, ALDH9A1, ALG6, ALG8, ALKBH1, ALKBH3, ALKBH6, ALMS1, ALOX12, ALOX15, ALOX5, ALOXE3, ALPK2, ALPP, AMBN, AMBRA1, AMHR2, AMIGO2, AMZ2, ANGPTL3, ANGPTL5, ANK2, ANKDD1A, ANKDD1B, ANKLE1, ANKRD13A, ANKRD13D, ANKRD16, ANKRD2, ANKRD23, ANKRD26, ANKRD30A, ANKRD30BL, ANKRD37, ANKRD40CL, ANKRD55, ANKUB1, ANKZF1, ANO10, ANO7, ANPEP, ANXA10, ANXA13, ANXA4, ANXA5, AOC2, AOX1, AP1AR, AP1G2, AP4E1, AP5Z1, APBA3, APEH, APEX1, APIP, APLF, APOA4, APOB, APOBEC3A, APOBEC3G, APOBEC3H, APOBR, APOC4, APOH, APOL5, APOLD1, APPL1, AQP3, AQP7, ARAP1, ARHGAP10, ARHGAP15, ARHGAP18, ARHGAP19, ARHGAP27, ARHGAP33, ARHGAP40, ARHGAP45, ARHGAP8, ARHGEF37, ARHGEF4, ARHGEF40, ARID1B, ARL5A, ARMC3, ARMC9, ARPIN, ARSD, ARSF, ART4, ASAH2, ASAP3, ASB14, ASGR2, ASH1L, ASIC3, ASIC5, ASNSD1, ASPDH, ASPG, ASPH, ASPM, ASTE1, ATF4, ATF7, ATG10, ATG2B, ATG3, ATG7, ATG9B, ATP13A5, ATP2B3, ATP5F1A, ATP6V0A1, ATP6V0A2, ATP6V0A4, ATP6V1A, ATP6V1G1, ATP6V1G3, ATP8A1, ATP9B, ATR, ATRNL1, ATXN10, ATXN3, AXDND1, AXIN2, B3GLCT, BAAT, BAIAP2L1, BAIAP2L2, BANK1, BCAS1, BCHE, BCL2A1, BCL2L14, BCL2L15, BCO2, BDH2, BEST3, BEST4, BEX1, BEX5, BHMT2, BIK, BIRC6, BIRC7, BLTP1, BLTP3B, BLVRB, BMS1, BNIP5, BOLA3, BPI, BPIFA3, BPIFB2, BPIFB3, BPIFB4, BPIFB6, BPIFC, BPNT1, BRCA2, BRD10, BRDT, BRICD5, BRIP1, BRMS1, BRWD3, BSCL2, BTG4, BTN1A1, BTN3A3, C10orf143, C11orf21, C16orf95, C1QTNF8, C20orf173, C7orf33, C8A, C8orf76, C9, CA1, CA14, CA6, CAB39L, CABLES1, CACNA1C, CACNA1S, CACTIN, CADPS, CADPS2, CAGE1, CALCOCO1, CALHM3, CAMK1, CAMLG, CAND2, CAP1, CAPG, CAPN1, CAPN12, CAPN13, CAPN14, CAPN8, CAPN9, CAPRIN2, CAPS, CAPS2, CAPSL, CARD11, CARD18, CARMIL2, CASP5, CASS4, CAV3, CBLC, CBR4, CC2D2A, CCAR2, CCDC102A, CCDC102B, CCDC110, CCDC116, CCDC12, CCDC136, CCDC138, CCDC142, CCDC146, CCDC15, CCDC170, CCDC178, CCDC18, CCDC180, CCDC190, CCDC195, CCDC196, CCDC198, CCDC28A, CCDC30, CCDC33, CCDC54, CCDC66, CCDC68, CCDC73, CCDC77, CCDC78, CCDC83, CCIN, CCL5, CCN4, CCNDBP1, CCNG1, CCNI2, CCT3, CD101, CD160, CD163L1, CD177, CD19, CD1B, CD1C, CD1D, CD1E, CD200R1L, CD207, CD302, CD33, CD4, CD5L, CD63, CD96, CDADC1, CDC123, CDC14A, CDC20B, CDC25C, CDC27, CDC42BPA, CDC42BPG, CDCA3, CDH1, CDH26, CDHR2, CDHR3, CDK12, CDK4, CDKAL1, CDR2, CDR2L, CDS1, CEACAM1, CEACAM16, CEACAM20, CEACAM4, CEACAM8, CECR2, CELA2B, CELF6, CELSR2, CEMIP2, CENATAC, CENPE, CENPF, CEP104, CEP112, CEP135, CEP15, CEP152, CEP295, CEP44, CEP57, CEP57L1, CEP63, CEP70, CEP72, CEP78, CEP95, CERS5, CES1, CES2, CES5A, CETP, CFAP107, CFAP126, CFAP20DC, CFAP43, CFAP65, CFHR5, CFI, CHCHD6, CHD1L, CHD5, CHEK2, CHGB, CHI3L1, CHI3L2, CHIA, CHPF, CHRNA5, CHRNA6, CHRNB2, CHRNB3, CIAO3, CIBAR2, CIDEB, CIMAP1C, CIMAP1D, CIMIP4, CIP2A, CKAP2, CKB, CKMT2, CLCA1, CLCA4, CLCN5, CLEC10A, CLEC12B, CLEC17A, CLEC18A, CLEC2A, CLEC3A, CLEC4C, CLEC4D, CLEC4F, CLEC6A, CLEC9A, CLMN, CLNK, CLSTN3, CLUL1, CMC1, CMSS1, CMTM8, CNGA4, CNTLN, CNTN2, CNTN6, CNTROB, COA6, COBLL1, COCH, COL11A2, COL12A1, COL15A1, COL1A2, COL22A1, COL24A1, COL4A2, COL6A5, COL6A6, COL9A1, COL9A2, COPRS, COPS6, COQ3, COQ6, CORIN, COX7A2, CP, CPA2, CPA4, CPLANE1, CPM, CPN1, CPNE7, CPO, CPSF3, CPSF4L, CPT1C, CPT2, CPXM1, CPXM2, CR1, CR1L, CR2, CRACR2A, CRADD, CRISP1, CRISPLD1, CRNN, CROCC, CROCC2, CROT, CRP, CRY1, CRYBB3, CRYGD, CSKMT, CSN1S1, CSPG4, CSTL1, CSTPP1, CTBP2, CTBS, CTC1, CTDP1, CTH, CTSB, CTSG, CUBN, CUTA, CUTC, CWH43, CXCL11, CXCL16, CYB5R2, CYB5R5, CYLC1, CYP11A1, CYP17A1, CYP1A2, CYP21A2, CYP2C19, CYP2E1, CYP2J2, CYP2U1, CYP2W1, CYP3A43, CYP4B1, CYP4F11, DAAM1, DACT2, DALRD3, DAPL1, DBF4B, DBH, DCAF4, DCDC1, DCDC2, DCDC2B, DCLRE1A, DCPH1, DCST2, DCTN3, DDB1, DDX10, DDX3X, DDX43, DDX47, DDX52, DDX60, DDX60L, DEFB112, DEFB115, DEFB116, DENND1B, DEPDC7, DERL3, DET1, DEUP1, DGCR6, DGKA, DGKD, DGKG, DGKI, DGKK, DGKQ, DGLUCY, DHCR7, DHDH, DHFR2, DHPS, DHRS12, DHRS2, DHRS7, DHX15, DHX33, DISC1, DISP2, DLAT, DLEC1, DLST, DLX5, DMAC2L, DMGDH, DMRTA1, DNAAF4, DNAH1, DNAH10, DNAH2, DNAH5, DNAH6, DNAH9, DNAI2, DNAJC13, DNAJC15, DNAJC22, DNAJC5G, DNHD1, DNPH1, DNTTIP2, DOCK1, DOCK11, DOCK5, DOK2, DPEP1, DPEP2, DPY19L1, DPY19L4, DPYS, DQX1, DRC11, DRC12, DSG1, DTD2, DTHD1, DUOX2, DUOXA2, DUSP11, DUSP16, DUSP18, DYNC1I1, DYNC2H1, DYRK4, DYSF, DYTN, EBPL, ECI1, ECI2, ECM2, ECRG4, EDEM3, EDNRB, EEF2KMT, EFCAB11, EFCAB12, EFCAB3, EFCAB6, EFCAB8, EFCC1, EFS, EGF, EHBP1L1, EHD2, EHF, EIF2AK1, EIF2D, EIF3C, EIF4E, EIF5A, EIF5B, ELF4, ELL2, ELMO3, ELOVL7, EMB, EMC7, EMC8, EME2, EMILIN2, EML1, EML4, ENDOU, ENOSF1, ENPEP, ENPP4, ENPP7, ENTREP2, EPB41, EPB41L3, EPB41L5, EPC2, EPG5, EPHX2, EPPIN, EPS8, EPSTI1, ERAP1, ERAP2, ERCC3, ERCC6L2, ERCC8, ERI2, ERICH1, ERMAP, ERMARD, ERVH48-1, ESCO2, ETAA1, ETF1, ETFBKMT, ETV2, ETV3L, EVPL, EXD3, EXO5, EXOC3L1, EXOC3L4, EXOG, EXOSC1, EXT2, EYA4, EYS, F10, F12, F5, FA2H, FABP9, FADS3, FAM120AOS, FAM149B1, FAM151A, FAM162B, FAM184B, FAM217A, FAM221A, FAM227A, FAM228B, FAM240B, FAM241B, FAM47E, FAM9C, FAN1, FANCD2, FANCM, FAXDC2, FBN3, FBXL13, FBXL22, FBXO40, FBXW12, FCMR, FCN2, FCRL3, FCRL5, FCRL6, FES, FETUB, FFAR1, FGGY, FGL1, FHAD1, FHDC1, FHOD1, FILIP1L, FKBP7, FLNA, FLYWCH1, FMNL1, FMO2, FMO4, FNDC1, FNDC7, FOXL2NB, FRAS1, FREM1, FREM3, FRMD1, FRMPD2, FTCD, FTCDNL1, FTL, FUCA1, FUZ, FYCO1, FYRD1, FZD9, G3BP2, G6PC3, GABRA6, GADD45GIP1, GAK, GALNS, GALNT11, GALNT15, GALNT5, GALNT7, GALR2, GAN, GANC, GART, GAS2L1, GASK1B, GATB, GATC, GATD1, GBP3, GBP7, GCFC2, GCKR, GCSAM, GDE1, GEMIN5, GGA3, GGT1, GGT5, GINS3, GIPR, GJD4, GLDC, GLDN, GLI2, GLIPR2, GLOD4, GLP1R, GLS2, GLT8D2, GMFB, GMPR2, GNAI2, GNAQ, GNB2, GNB3, GNPTAB, GNRH1, GNRH2, GNS, GOLGA2, GOLGB1, GOLM1, GOLM2, GOLT1A, GPANK1, GPAT2, GPATCH2L, GPBAR1, GPHA2, GPLD1, GPR149, GPR156, GPR171, GPRC5D, GPRC6A, GPX1, GRAMD1B, GRAMD1C, GREP1, GRHPR, GRIK4, GRK7, GRP, GRSF1, GSDMC, GSE1, GSTA4, GSTCD, GSTM2, GTF2B, GTF3C3, GTSF1L, GUCY1A1, GUCY2F, GYS2, GZMM, H2AC12, H2BC12, H2BC4, H2BC7, H4C11, H4C2, H4C3, H4C5, HACL1, HAGHL, HAO2, HASPIN, HAUS2, HAUS5, HBM, HCAR1, HDAC5, HDC, HDHD2, HDHD5, HDLBP, HEATR1, HEATR5A, HEG1, HELLS, HELQ, HELT, HEPACAM2, HERC1, HERC2, HERC5, HERC6, HEXB, HEY2, HFM1, HHIPL2, HHLA1, HHLA2, HIP1R, HJURP, HJV, HK3, HKDC1, HMCN1, HMCN2, HMMR, HNMT, HNRNPA1L2, HNRNPH1, HNRNPUL1, HOATZ, HOOK2, HORMAD2, HOXB7, HPF1, HPS1, HSD17B12, HSD17B13, HSD17B14, HSD17B6, HSF2, HSP90AA1, HSPA8, HTR1B, HTR3B, HTR3C, HTR3D, HTR3E, HTRA2, HTRA4, HYAL4, HYDIN, HYI, HYPK, IBTK, ID1, IDH3G, IDO1, IDO2, IFI27L1, IFI30, IFI35, IFI44, IFI44L, IFITM2, IFNLR1, IFT172, IFT52, IFT80, IGHMBP2, IGSF10, IGSF5, IGSF6, IL16, IL17B, IL17RE, IL18RAP, IL22RA1, IL22RA2, IL27RA, IL37, IL5, IL5RA, IL6ST, ILDR1, ILRUN, IMPA1, IMPG1, INCA1, INHBE, INIP, INPP5B, INSL4, INTS1, INTS4, IPO8, IQCK, IQGAP3, IQUB, IRAG1, IRF7, IRF9, IRX2, ISCA1, ITGA11, ITGA3, ITGA4, ITGAM, ITGAX, ITGB3BP, ITIH1, ITIH3, ITIH4, ITIH6, ITLN2, ITPR2, ITPRID1, IZUMO3, JAML, JARID2, JCAD, JHY, JMJD4, JMJD8, JSRP1, KAT6B, KBTBD12, KCMF1, KCNA10, KCNA5, KCNAB3, KCNE3, KCNH6, KCNJ1, KCNJ9, KCNK16, KCNK7, KCNMB3, KCNRG, KCNS1, KCP, KCTD1, KCTD10, KCTD5, KDM3B, KDM7A, KIAA0232, KIAA0586, KIAA0825, KIAA1191, KIAA1210, KIAA1755, KIAA2012, KIF13A, KIF14, KIF18A, KIF18B, KIF19, KIF20B, KIF24, KIF2B, KIF5C, KIF9, KIFC3, KIRREL2, KISS1R, KLC3, KLHDC8A, KLHL26, KLHL38, KLK14, KLK2, KLKB1, KLRF2, KLRG2, KLRK1, KNCN, KNOP1, KPNA3, KPNA7, KRABD3, KREMEN2, KRR1, KRT10, KRT18, KRT20, KRT24, KRT25, KRT27, KRT28, KRT37, KRT7, KRT73, KRT76, KRT78, KRT79, KRT82, KSR1, L1TD1, LACTB2, LACTBL1, LAMA2, LAMA3, LAMB2, LAMB4, LARGE2, LARP7, LBP, LCMT2, LCN15, LCN2, LCP1, LCTL, LDHAL6A, LDHD, LDLRAD2, LEMD3, LENG1, LEPR, LGALS12, LGALS13, LGALS2, LGALS4, LGALS8, LGI3, LIG1, LILRA2, LILRA3, LILRA5, LILRB1, LILRB3, LILRB5, LINGO4, LIPJ, LMAN1L, LMBR1, LMO7, LNX1, LOXHD1, LPAR1, LPCAT2, LPIN2, LPIN3, LPO, LRCH2, LRCH3, LRGUK, LRP8, LRRC10, LRRC14B, LRRC27, LRRC31, LRRC3C, LRRC40, LRRC43, LRRC45, LRRC53, LRRC63, LRRC66, LRRC74A, LRRC75B, LRRN4, LRTM1, LSG1, LSP1, LTA4H, LTBP3, LXN, LYAR, LYG1, LYZ, LZIC, MACC1, MACF1, MADD, MAGEA4, MAK16, MALRD1, MAML2, MAMLD1, MAN2B2, MANBA, MAOB, MAP2K2, MAP3K13, MAP3K19, MAP3K4, MAP3K5, MAP3K6, MAP4K3, MAP7, MAP9, MAPK1, MAPK6, MAPRE1, MARCHF10, MARCO, MARVELD3, MASP1, MATN2, MAVS, MBOAT7, MCC, MCEMP1, MCF2L2, MCHR2, MCIDAS, MCM4, MCMBP, MCOLN2, MCOLN3, MCPH1, MCTP1, MDFIC2, ME2, MEAK7, MED10, MEGF8, MELK, METTL13, METTL15, METTL21C, METTL24, METTL25, METTL8, MFF, MFSD1, MFSD2B, MFSD6, MFSD8, MGA, MGAM, MGAT4D, MIA2, MIA3, MICAL1, MICOS13, MICU2, MICU3, MIDN, MIEF2, MIER2, MIIP, MIPEP, MIPOL1, MIS18BP1, MISP3, MITD1, MKI67, MKKS, MKRN2, MLIP, MLKL, MLLT10, MLNR, MLPH, MMEL1, MMP10, MMP19, MMP25, MMP26, MMP27, MMRN1, MMS22L, MNMIP1, MOB3A, MOGAT1, MOGAT2, MOGAT3, MOK, MORN4, MPG, MPHOSPH9, MPP4, MPP7, MPPE1, MPRIP, MR1, MRFAP1, MRGPRX3, MRGPRX4, MROH1, MROH2A, MRPL17, MRPL58, MRPS23, MRPS30, MS4A10, MS4A2, MS4A4A, MS4A6E, MS4A7, MSH5, MSLN, MSN, MST1, MST1R, MT1F, MTA3, MTERF2, MTFR2, MTMR12, MTMR4, MTMR9, MUC13, MUC20, MUC3A, MUC4, MUC5B, MUCL1, MUTYH, MVB12A, MVP, MX1, MYBL1, MYCT1, MYDGF, MYF6, MYH15, MYH4, MYH7B, MYO15A, MYO15B, MYO19, MYO1A, MYO1F, MYO1G, MYO1H, MYO3A, MYO3B, MYO5A, MYO7A, MYO7B, MYOF, MYRFL, MZF1, NAA15, NAA35, NAAA, NAALAD2, NACC1, NAGA, NAIP, NANP, NAP1L1, NAPG, NAPRT, NAPSA, NARS1, NAT1, NAT16, NAT9, NAV1, NBEAL1, NBPF6, NCAPG, NCKAP5, NCOA1, NCOA2, NCOA7, NCR1, NCR2, NCR3, NDC1, NDUFA6, NDUFAF7, NDUFS8, NEBL, NECAB1, NEIL1, NEK1, NEK3, NEK4, NEK5, NELFE, NET1, NFASC, NFATC3, NFE2L3, NFRKB, NIBAN1, NID2, NIF3L1, NINJ2, NINL, NIPSNAP2, NIT2, NKAPL, NLRC3, NLRC4, NLRP1, NLRP12, NLRP13, NLRP5, NLRP7, NLRP8, NLRP9, NLRX1, NMS, NMT1, NMT2, NMU, NMUR2, NOD2, NOL7, NOM1, NONO, NOP9, NOS2, NOS3, NOX3, NOX5, NOXO1, NOXRED1, NPBWR1, NPPA, NPR1, NPSR1, NQO1, NR1I2, NR1I3, NR2C2AP, NRAP, NRIP2, NT5C3B, NT5DC3, NT5DC4, NTAQ1, NTHL1, NTMT2, NTN4, NTPCR, NTSR1, NUBP1, NUCB2, NUCLEOLIN, NUDT17, NUDT8, NUGGC, NUMA1, NUP205, NUSAP1, NWD1, NXNL2, NXPE2, NYNRIN, OAS1, OAS2, OAS3, OASL, OAT, OC90, ODAM, OFD1, OGDHL, OGFOD1, OGFOD2, OGT, OIT3, OLAH, OLFM4, OLFML2B, OMG, OOSP4B, OPRM1, OR10H5, OR13C3, OR13J1, OR1A1, OR1E2, OR1S1, OR2A5, OR2D2, OR2J3, OR2K2, OR2L13, OR2M4, OR2S2, OR4D1, OR4D10, OR4D11, OR4D6, OR4D9, OR4E2, OR4F15, OR4F6, OR4K2, OR4M1, OR4S2, OR51E2, OR52B2, OR52K1, OR52N5, OR52W1, OR5A1, OR5K1, OR6C4, OR6C74, OR6V1, OR6Y1, OR8A1, OR8B4, OR8B8, OR9A4, OR9G1, OR9I1, OR9Q2, ORC4, ORC5, ORMDL1, OSCAR, OTOG, OTOGL, OTOP3, OTOR, OVCH1, OVCH2, OXGR1, P2RX7, P2RY13, P2RY8, P4HA2, P4HA3, P4HTM, PABPC4, PACRGL, PAGE1, PAGE2B, PALLD, PAPLN, PAPSS2, PARL, PARP1, PARP15, PARP2, PARP9, PARPBP, PARVB, PARVG, PASK, PATE1, PATJ, PATL1, PAXBP1, PBLD, PBXIP1, PCARE, PCDHB1, PDE3B, PDGFB, PDGFC, PDIA4, PDIA5, PDK2, PDK3, PDLIM3, PDPN, PEBP1, PER3, PES1, PEX12, PEX6, PF4, PF4V1, PFAS, PFDN1, PFKFB2, PFKL, PGAP1, PGBD1, PGC, PHETA1, PHF19, PHF2, PHF7, PHKB, PHLDB1, PHRF1, PHYHD1, PHYKPL, PIEZO1, PIF1, PIGN, PIK3C2G, PIKFYVE, PILRA, PINK1, PITRM1, PIWIL3, PIWIL4, PKD1L3, PKD2L1, PKHD1, PKHD1L1, PLA1A, PLA2G15, PLA2G3, PLA2G4B, PLA2G4C, PLA2G4D, PLA2G4F, PLA2G7, PLA2R1, PLB1, PLCB2, PLCE1, PLD1, PLD2, PLD4, PLEK, PLEKHA5, PLEKHB2, PLEKHG4B, PLEKHG7, PLEKHH1, PLEKHM2, PLEKHN1, PLEKHS1, PLET1, PLIN1, PLIN3, PLIN4, PLK1, PLK5, PLPP5, PLRG1, PLSCR2, PLSCR5, PM20D1, PM20D2, PNLIPRP3, PNPLA3, PNPLA5, PNPLA7, POC1A, POLD1, POLD4, POLI, POLK, POLM, POLQ, POLR1F, POLR2B, POLR3E, POLRMT, POPDC1, POSTN, POU5F1, PP2D1, PPA2, PPARGC1A, PPEF2, PPFIBP2, PPHLN1, PPID, PPM1D, PPM1J, PPM1M, PPM1N, PPP1R15B, PPP1R7, PPP2R1B, PPT2, PRDM11, PRDX6, PRG3, PRG4, PRICKLE4, PRIM1, PRIMPOL, PRKCA, PRKD1, PRMT3, PRMT7, PRMT9, PROKR1, PROM1, PROM2, PROSER3, PROZ, PRP4K, PRPF8, PRR11, PRR14L, PRR27, PRR5, PRRC2B, PRRG4, PRSS16, PRSS27, PRSS48, PRXL2B, PSAP, PSMB1, PSMB2, PSMC3IP, PSMD4, PSME1, PSMG4, PTGER3, PTGR1, PTGR2, PTPA, PTPN1, PTPN22, PTPN23, PTPRA, PTPRH, PTX4, PUSL1, PXDNL, PYHIN1, QPCT, QRFPR, QRICH1, QRSL1, QTRT2, R3HDML, RAB11FIP1, RAB26, RAB37, RAB44, RAB4A, RABGGTB, RABL6, RAD21L1, RAD50, RAD52, RAD54B, RAD54L, RAD9B, RADIL, RAET1E, RAI1, RALBP1, RALGAPA2, RALGDS, RANBP17, RAP2A, RAPGEF3, RASAL3, RASGRP1, RASSF6, RBBP7, RBM28, RBM34, RBM42, RBMS2, RBPMS2, RC3H2, RDH16, RDM1, RECQL, RECQL5, REG1A, REG1B, REG4, RESP18, RETNLB, RETSAT, REXO4, RFFL, RGCC, RGL2, RGL4, RGS22, RGS3, RGS9, RHAG, RHBDD1, RHBDD3, RHBG, RHCE, RHOD, RHOT2, RHPN1, RIBC2, RIC8A, RIDA, RIF1, RIGI, RIN1, RINL, RIPK2, RIPOR3, RLBP1, RMDN1, RNASEL, RNF168, RNF17, RNF175, RNF32, RNFT1, ROBO3, RPGR, RPGRIP1, RPGRIP1L, RPL13, RPL15, RPL37A, RPL8, RPP25L, RPP30, RPS6KA3, RPUSD3, RRP7A, RRP8, RSAD1, RSKR, RSL1D1, RSL24D1, RSPO2, RSRP1, RUBCNL, RUFY1, RUFY3, RUVBL2, RYR3, S100A3, S100G, SAA1, SAA2, SAC3D1, SALL1, SAMD15, SAMD3, SAT2, SAXO4, SCAF4, SCAMP3, SCAND3, SCARA5, SCEL, SCG5, SCIN, SCML1, SCN11A, SCN3A, SCN4A, SCN5A, SCOC, SCPEP1, SCUBE2, SDCBP2, SDCCAG8, SDHB, SDS, SDSL, SEC14L3, SEC22A, SEC22B, SEC23IP, SEC24A, SEC24D, SEC31B, SELENOO, SEMA3D, SEMA3E, SEMA4F, SEPHS1, SEPTIN12, SEPTIN14, SEPTIN5, SERAC1, SERBP1, SERF1B, SERPINA9, SERPINB1, SERPINB10, SERPINB5, SERPINB8, SESN1, SESN2, SETD4, SETD5, SETD9, SETMAR, SFPQ, SFTPB, SFXN4, SGCA, SGK1, SH2D3A, SH3GL3, SH3TC1, SHC3, SHISA8, SHISAL2B, SHOC1, SHPK, SHROOM1, SHROOM3, SIGLEC1, SIGLEC10, SIGLEC5, SIGLEC6, SIGLEC9, SIK1, SIMC1, SIRPA, SIRPG, SIRT5, SLAMF8, SLAMF9, SLC10A4, SLC10A6, SLC11A1, SLC12A1, SLC15A1, SLC16A13, SLC16A4, SLC16A8, SLC17A1, SLC17A2, SLC17A5, SLC18A1, SLC1A5, SLC22A13, SLC22A15, SLC22A7, SLC24A1, SLC24A4, SLC25A2, SLC25A48, SLC25A51, SLC25A52, SLC26A6, SLC26A7, SLC27A6, SLC28A1, SLC28A2, SLC28A3, SLC2A14, SLC2A2, SLC2A3, SLC2A7, SLC2A8, SLC2A9, SLC34A1, SLC35A1, SLC35A5, SLC35D2, SLC35D4, SLC36A2, SLC38A6, SLC39A6, SLC3A2, SLC44A2, SLC44A3, SLC45A1, SLC46A1, SLC46A3, SLC49A3, SLC4A1, SLC4A1AP, SLC4A2, SLC5A10, SLC5A2, SLC5A4, SLC5A8, SLC5A9, SLC66A3, SLC67A2, SLC68A1, SLC6A14, SLC6A18, SLC6A7, SLC7A13, SLC7A4, SLC9A9, SLC9B2, SLCO4A1, SLCO4C1, SLCO6A1, SLF1, SLFN12L, SLFN13, SLFN14, SLK, SLU7, SLX4IP, SMARCC2, SMC1A, SMC1B, SMC2, SMCHD1, SMCO2, SMCO3, SMIM35, SMPD1, SMTNL2, SMYD4, SNAI3, SNAP47, SNTG2, SNX31, SNX32, SNX6, SNX7, SOAT2, SORCS2, SOX17, SP100, SP140, SPAG1, SPAG8, SPATA13, SPATA22, SPATA31F3, SPATA4, SPATA6L, SPCS3, SPDYC, SPECC1, SPEG, SPHKAP, SPIC, SPICE1, SPINK14, SPINK5, SPINK8, SPINT1, SPOCD1, SPOCK3, SPPL2C, SPPL3, SPSB2, SPTA1, SPTBN5, SREBF2, SRMS, SRPK2, SRR, SRRM1, SRRT, SRXN1, SSR2, SSTR1, SSUH2, SSX2IP, ST3GAL1, STAB2, STAC3, STAM, STAP1, STAP2, STARD4, STARD9, STEAP4, STING1, STK32A, STK36, STK39, STMND1, STOML3, STOX1, STPG2, STRC, STT3A, STX11, STX19, STXBP4, STXBP5, SUGCT, SULF1, SULT1A3, SULT1B1, SULT1C3, SULT2A1, SULT6B1, SUMF2, SURF1, SURF6, SUSD1, SUSD5, SV2B, SVBP, SVIL, SVOPL, SYCP2L, SYMPK, SYNC, SYNE1, SYNE2, SYNE4, SYNRG, SYT12, SYT14, SYTL3, TAAR2, TAAR5, TACC2, TACR2, TACR3, TADA1, TADA2A, TAF13, TAF15, TAF1C, TAF1L, TAFA3, TAP2, TAPBPL, TARM1, TAS1R1, TAS2R3, TAS2R60, TASL, TASOR2, TATDN2, TBC1D17, TBC1D2, TBC1D31, TBC1D32, TBC1D4, TBC1D8, TBCK, TBPL2, TBX10, TBX22, TCF23, TCHP, TCOF1, TCP11L2, TCTN3, TDRD12, TEC, TENT4A, TENT5B, TEP1, TESMIN, TEX14, TEX15, TEX26, TFF2, TFG, TGM6, TGM7, TGOLN2, THADA, THAP12, THAP5, THAP9, THEM6, THNSL1, THUMPD3, TIGD1, TIGD7, TIMELESS, TIPE3, TJP3, TLE6, TLR1, TMC1, TMC2, TMC3, TMC8, TMCC3, TMCO4, TMCO5A, TMED3, TMED8, TMEM100, TMEM102, TMEM106A, TMEM126B, TMEM132D, TMEM150C, TMEM156, TMEM175, TMEM187, TMEM207, TMEM223, TMEM234, TMEM235, TMEM245, TMEM25, TMEM253, TMEM254, TMEM256, TMEM268, TMEM269, TMEM272, TMEM40, TMEM44, TMEM59, TMEM62, TMEM71, TMPRSS11E, TMPRSS5, TMPRSS7, TMT1B, TNFAIP3, TNFRSF12A, TNFSF18, TNN, TNNI3K, TNNT1, TNPO1, TNRC18, TNS1, TNS2, TNS4, TNXB, TOGARAM1, TOP1, TOP3A, TOP3B, TOR1A, TP53BP2, TPD52L3, TPGS1, TPH2, TPPP, TPRN, TPX2, TRAF1, TRAK2, TRAP1, TRAPPC3L, TRDN, TREH, TREM1, TREML1, TRIM10, TRIM15, TRIM23, TRIM3, TRIM37, TRIM40, TRIM42, TRIM55, TRIM59, TRIM6, TRIM63, TRIM66, TRIM71, TRIM77, TRMO, TRMT1, TRMT10A, TRMT2B, TRMT61B, TRNAU1AP, TRO, TROAP, TRPC5, TRPM2, TRPM4, TRPM7, TRPV5, TRRAP, TSGA10, TSGA10IP, TSNARE1, TSPAN19, TSPAN2, TSPYL4, TSR1, TSSK4, TSTD2, TTC16, TTC24, TTC28, TTC3, TTC38, TTF2, TTLL10, TTLL12, TTN, TTYH2, TUBA4A, TUBA8, TUBE1, TUBGCP4, TXNDC16, TXNL1, TXNRD2, TXNRD3, TYK2, TYRP1, TYSND1, TYW3, UACA, UBA7, UBE2Q2, UBE2T, UBE3B, UBL7, UBXN8, UCMA, UCP2, UEVLD, UGGT2, UGT2A1, UGT2A3, UGT3A1, ULBP3, ULK2, UNC13A, UNC5B, UNC80, UPB1, UPK2, UPK3A, UPP2, UQCC1, URB1, URI1, UROC1, USP2, USP32, USP34, USP39, USP45, USP50, USP53, USP54, UVSSA, VCAN, VHLL, VIL1, VIP, VMO1, VNN2, VPREB1, VPS13A, VPS13B, VPS13C, VPS13D, VPS16, VPS33A, VPS35L, VPS50, VPS53, VPS72, VRK1, VRK2, VSIG10L2, VSIG2, VSTM5, VTN, VWA2, VWA3A, VWA5B2, VWA7, VWDE, VWF, WAC, WAS, WASF3, WBP1L, WDFY4, WDHD1, WDR3, WDR4, WDR41, WDR44, WDR49, WDR55, WDR5B, WDR72, WDR81, WFDC6, WHR1, WIZ, WNK4, WRAP53, WRN, WWC2, XAF1, XKR9, XPC, XRCC2, YBX1, YDJC, YPEL3, ZACN, ZBBX, ZBED8, ZBP1, ZC2HC1C, ZC3H8, ZCCHC9, ZCWPW1, ZCWPW2, ZDHHC12, ZFAND1, ZFAND4, ZFAT, ZFP37, ZFP82, ZFR2, ZFYVE16, ZFYVE19, ZFYVE26, ZGRF1, ZKSCAN7, ZMIZ1, ZMYM1, ZNF136, ZNF142, ZNF195, ZNF233, ZNF263, ZNF286A, ZNF300, ZNF333, ZNF341, ZNF354B, ZNF384, ZNF397, ZNF408, ZNF418, ZNF419, ZNF429, ZNF433, ZNF44, ZNF487, ZNF500, ZNF507, ZNF530, ZNF544, ZNF546, ZNF552, ZNF554, ZNF557, ZNF560, ZNF573, ZNF621, ZNF623, ZNF638, ZNF662, ZNF670, ZNF682, ZNF697, ZNF700, ZNF726, ZNF737, ZNF786, ZNF792, ZNF829, ZNF846, ZNF852, ZNF862, ZNF892, ZNFX1, ZNHIT3, ZP2, ZP4, ZRANB3, ZSCAN12, ZSCAN16, ZSCAN2, ZSCAN30, ZSCAN31, ZSCAN9, ZSWIM1, ZW10, ZWINT, ZYG11A, ZZEF1
